Gene lists read by software from the paper's tables and supplementary files (Rummagene). Names were converted to human gene symbols, whatever the organism studied; row order is not kept.

Genes (10): CD14, CD274, CD33, CD4, CD8A, CTLA4, FCGR3B, FUT4, IL7R, PTPRC
Column: mmc4.docx-0-Antigen

Paper: PMC13563234
